Source: Rummagene, which extracts columns of genes from supplementary tables. Genes are given as human symbols even where the study used another organism, and not in the table's order.

Genes (12): CCL1, CXCL9, CCL5, CCL22, CXCL10, CCL8, CXCL11, CXCL16, CCL7, CCL4, CCL17, CCL3
Column: jci-134-169251-s019.pdf-0-Gene; jci-134-169251-s020.xlsx-5A-Unnamed_0; jci-134-169251-s020.xlsx-5B-Unnamed_0

Paper: PMC11405039
